Paper: PMC8113950
Gene lists read by software from the paper's tables and supplementary files (Rummagene). Names were converted to human gene symbols, whatever the organism studied; row order is not kept.

Column: fimmu-12-659150.nxml--Unnamed_0
Caption: various cytokines in the plasma of VKH patients before and after GC therapy ( **Table 4**)  Comparison of plasma cytokines in VKH patients before and after GC treatmentTNF-αIL-6IL-8CXCL10IL-10CCL2IL-1βIFN-γCCL20CCL3CCL22IL-4IL-17AIL-2IL-13CXCL9IL-12CCL17IL-21IL-23IL-18
Genes (14): CCL17, CCL2, CCL20, CCL22, CCL3, CXCL10, CXCL9, IL10, IL13, IL17A, IL18, IL2, IL4, IL6
